Source: Rummagene, which extracts columns of genes from supplementary tables. Genes are given as human symbols even where the study used another organism, and not in the table's order.

Genes (5): CALR, VIM, LDHB, HSPA5, HYOU1
Column: biomolecules-12-01024.nxml--Accession
Caption: (HYOU1), L-lactate dehydrogenase B chain (LDHB), and vimentin (VIM) as putative biomarkers in ARSACS (**Table 1**)  List of common biomarker candidatesp-ValueCALRHSPA5HYOU1LDHBVIM

Paper: PMC9331974
